Gene lists read by software from the paper's tables and supplementary files (Rummagene). Names were converted to human gene symbols, whatever the organism studied; row order is not kept.

Genes (17): BIRC3, CCL2, CCL20, CXCL1, CXCL2, CXCL3, CXCL8, GAPDH, IL6, TLR2, TLR6, TNFRSF14, TNFRSF1A, TNFSF10, TNFSF13, TNFSF15, TRAF1
Column: oncotarget-06-3825-s001.pdf-2-TNFRSF11B
Caption: surrogate marker of DNA double strand breaks, in response to camptothecin (Figure 2C–2F and **Supplementary Figure 1**)

Paper: PMC4414156
